Gene lists read by software from the paper's tables and supplementary files (Rummagene). Names were converted to human gene symbols, whatever the organism studied; row order is not kept.

Genes (49): TP53 RNF213 CBLB EGFR NF1 LRRK2 FLT4 PIK3CA TRRAP PCLO IKBKB RELN ZFHX3 TEK ACSL6 TET2 AKT3 MYO18A BRD4 CCNB3 KMT2D ARID1A TRIM24 SESN2 PTEN MSH3 RB1 ALK SMG1 RBM10 TIPARP IKZF1 LRP1B FANCA NACA PTPRC DKK2 MGAM ROS1 PRDM1 POLD1 ATM PIK3C2G NOTCH3 CLIP1 NOTCH1 PHOX2B FBXW7 GLI1
Column: 12967_2024_4968_MOESM2_ESM.xlsx-Table_S3_Potential_driver_genes-Potential_driver_genes_in_CSCLC

Genes (89): SPTBN1 SLC36A2 AAK1 DNAH8 FBN1 NLRP12 MYO16 PCSK2 MYO3B PRR30 PCDHGA6 RYR2 ABCA13 MMP16 SCN4A PKD1 ADAMTS17 LRP2 HMCN1 LRP1 MUC4 DYSF SRCAP SACK1H ADGRB3 BAZ2B OR4Q3 MYH4 DCC THSD7B MUC17 HECW1 TAF1L COL4A5 TTN PLCL1 KIF1A FRMPD1 RYR3 C10orf71 FBN3 CNTNAP3 CTNND2 ZNF536 KIF19 CACNG6 APOB CSMD3 SLIT3 ADAMTS20 CDHR1 MDGA2 PIEZO2 PKHD1 CSMD1 ZNF679 UNC80 VPS13B MUC16 DYNC2H1 SVEP1 FLG KDM2A CEP350 SLC8A1 MUC19 DNAH14 RB1CC1 PSMD2 FAM135B OR2T3 ASTN1 DST UMODL1 DNAH9 CUBN CDH18 USH2A SYNE1 UNC13C PCDH17 STAB2 DDX60L PTPN21 ADGB CACNA1I FPGT-TNNI3K CACNA1E NAV3
Column: 12967_2024_4968_MOESM2_ESM.xlsx-Table_S4_Other_recurrently-Potential_driver_genes_in_CSCLC

Genes (1319): PLVAP TCN1 ESYT1 ADGRE2 GRB10 PSKH1 FSD1 NACA OR1C1 DLG2 DOK5 WDR6 TFAP2A KPNA5 HOMER2 TSPY2 CLK4 FNBP1 CPB1 ANGEL1 DAAM2 KAT2B FHIP1B ARHGEF10L FANCA SLC35A3 PKD1 TRAK2 LRRC74A PRODH2 PAN2 ALOX5 ALS2 DNAH10 PHEX SPTBN2 USP16 C11orf16 PARD6A THSD7B DDX53 GPR162 POTEG COL5A1 EGFR P2RY12 FREM3 HOMER1 KLHL36 OR4K13 STX6 RPL19 NTMT2 PRSS22 ARHGAP22 ATP5F1B DNAH3 OR5A1 TTC4 PKHD1 CDH18 MUC6 ARHGAP4 NEURL4 PTPRN AKAP13 FRMD4A PCDHB16 TXK STOX2 ATP2C2 ALOX15 MDGA1 KLHL35 RHEBL1 TRAPPC12 ZNF679 JPH3 CYP27A1 EPM2AIP1 LARP7 MYO9B KDM3A EPB41L5 MUC2 ABCB11 PABPC5 NPY1R GABRA5 ADAM19 BAHD1 TDP1 TSPAN10 FCRL1 RBM39 ERGIC1 SGF29 ZNF208 GPR158 PRAMEF2 TGFB3 ASTN2 PCDH1 MXD3 ZHX2 GIT1 PCDHGA3 CHL1 PRMT8 ZBTB42 CNBD2 DDX60L GTPBP4 MDGA2 SMG1 RFPL3 ST6GALNAC3 CHRNB3 DNAAF9 BAZ2B TAF4B CSMD1 FGF18 SNW1 LSM14B SIGLEC1 AHSG NMB PAWR ZNF469 FAM120A DCSTAMP PHETA1 MOGS MTA1 MUC19 POTEH KCNA1 CDH20 MSH3 ZXDA FREM1 RNF213 FKBP8 ANHX ATG16L1 OBSCN CLEC9A IFTAP KIT CFAP418 ZNF726 USP32 C6orf132 FSIP2 KCNH6 ITPKB NT5C1B KCNK10 FMN2 FTO SUSD1 NIPBL ARL16 SLC7A10 ANKRD33 ABCC8 ARCN1 ZNF774 MYOZ2 TRIM15 SSMEM1 TTLL8 CD163 NXPE2 RAI1 TRMT11 OR4S2 SULF2 LEPR PTCHD4 ICE1 ACSL6 IKZF4 CTSF PTPN12 CLDN4 CHAC1 FXYD5 HEATR5B BRWD3 PLPPR4 LCT MYRFL OR2T3 SV2A RASGRP2 NEO1 SIPA1L2 KRT82 ZNF418 LRRC73 FBXW7 HPS3 ACTC1 BRINP2 CELA3A RPL14 RRP7A AKAP4 THUMPD2 HNRNPUL2 HDC MYO15A KMT2D EPHA6 PCDHGA6 BDNF DENND5B STIL ADAMTSL4 ADGRB3 FLNC KCNH8 CHLSN DST BMP6 PCDH17 TAF1L MYO3A YAP1 CHRNB2 MMP14 PCNX1 KRT75 NUP88 NEDD4L RNASE10 TNFRSF19 EGFLAM THAP11 CAPN9 FOXN1 SSRP1 MCTP2 ALDH1L1 ENDOV PTPRJ TBCK TLL1 ZGLP1 UBA2 SLC36A2 LOXHD1 GALK1 CENPT RASD2 CORIN TNN TMEM59L TNXB CLSPN IGFN1 PSG4 CHAT CFHR5 SH3BP1 IGSF1 ZNF787 SDC4 TRPC5 TXLNG MFSD6 SIGLEC6 CIT NF1 DUSP8 ITGA8 RAB3D SALL1 CLEC2A RPGRIP1L SMC3 KRTAP5-8 OSTC SRPK2 DTHD1 TCEANC KHDC1L FUT9 KCTD17 USF3 REXO1 FOCAD MYRIP PCDHB6 PROM2 TGFBR3L CDHR3 FLII RPH3A OR52D1 BDKRB2 BPHL CUBN GRM1 GNLY OR2M3 HES3 CFAP43 CCER1 NACAD TF MAP3K3 ANO3 CRTAP HAO1 ITPR2 PRND ZNF496 NLRP9 MS4A10 UNC13C ACER2 VN1R4 FBXO43 PRSS1 TRAF3 LPGAT1 IFRD2 STMP1 CCDC177 MED12 ZBBX NRXN1 TTN RBMXL2 CABP2 ERN2 OR2T27 SQSTM1 AHCYL1 FAM47C KIAA0753 AHCYL2 ARF4 FBXL17 SYNE3 UNC93A SPATA31E1 NECAB2 SKOR2 TRIM48 RADIL GFRA3 ZMYM6 DPPA4 IL16 OR52K1 NSA2 YIPF3 MTUS2 P3H4 TNK2 SLC38A4 PLEKHA4 STAB2 PPP1R9B HDX PIEZO2 OR10K1 CLEC14A AOC1 POMT2 DDI2 SLC22A16 KRABD5 POT1 KIAA1549 IGF2BP1 CLCN7 GAB1 ANKMY1 POLD1 BAZ1A DHRSX PPP4R3A EPHA5 HJURP AKAP7 ITGA6 NOVA2 KLHL4 FRMPD4 COL1A2 KCNH5 TLN2 ADGRV1 TBC1D14 SH3BP4 NEIL3 SETDB2 SLC22A7 SCN4A PRRC2B ATP5MC2 FER1L6 CAPZA3 DNAH8 GALNT14 JAG2 ADGRL4 OR11H4 MLH3 RYR2 ZNF845 NT5E CTNNA2 PCK1 BEAN1 VAPA OR8U1 OR1S2 GSG1 PCDHGB2 RBM4B P2RX2 FGF13 TRPM6 RABEP1 OR52E4 CIAO3 HAT1 NIN ZNF619 IFNL3 FITM1 ADAMTS15 ADGRE1 SLC44A5 ROS1 SCN2A NLRP11 HRH2 SBK2 ADGRL2 LMTK2 PIGR PLS1 ANKRD13C KRTAP22-1 KCNN4 IL17F GXYLT2 LRRC15 APCDD1L NOTCH3 CPT1B HHATL PCLO ACSS1 ARMC7 OR10AG1 SLC22A11 SLC10A5 INO80 RASGRF1 OR52E2 HEPACAM DDX18 OR51G1 CPQ KCNU1 C19orf47 TENT5D WDFY4 GMEB2 AK5 ACOT4 ZNF652 IGFBP1 MEP1A RBM44 WDR70 UBE4B OR5AP2 TRAPPC9 GNAT3 SOX5 TOPAZ1 MROH5 MS4A6A MAN2B2 GPNMB FLT1 PLEKHM2 KIF1B MUC17 NUGGC BRINP1 ABCG4 HTR1D TBX5 BRDT UNC5A ARHGAP20 CT83 MYH4 KRT34 UEVLD PSMD11 CNBD1 LRRC61 HERC3 GIMAP2 FAT2 GNG13 BRD4 SPG11 RGSL1 CRP CYRIB ABCA7 LRFN5 AARS1 PIK3CA UNC80 NFKBIL1 ZNF852 TET1 KIRREL1 LRP1B TCF4 ADAMTSL5 CHIA STXBP4 OR51E1 MAGEB1 CEP89 OR8D4 RB1CC1 ZNF560 ZMAT4 ANO10 ITIH6 PNPLA3 SLC33A2 OR51D1 ARHGAP36 COL6A5 LIG4 DPYD CDYL2 LPXN DDX31 GRB14 MAP3K13 ZNF135 IQCN MSRB2 C3 ABCA13 ELMOD1 CFAP61 ELFN2 DYSF TWSG1 ANK1 ENAH TNKS2 SCN5A ALPK1 CDH11 ZNF600 ANO4 JMJD7-PLA2G4B SV2B GABRA3 SLC9A5 OR51L1 CDK9 CUX2 WDR90 PIK3C2G KLK6 HIPK2 LSAMP CCDC40 OR2L2 DMAC2 CCPG1 MAST4 ZNF552 NEUROD4 APOH BRINP3 PROB1 POGLUT3 HERC1 OR5D18 PLD3 OR2T4 PRSS38 RIPOR2 SIPA1 MON1B KRT37 GPR34 ADGRB2 FGFBP2 EPB42 PFKM TUBGCP5 SPIDR EPB41L1 CACNG6 TTLL6 SMIM17 PIGW TMEM250 LRIT1 RTKN2 RAMP3 DNAH9 MUSK RAD21L1 SPTBN1 SNX17 COL12A1 DNAI3 ANO8 DKK2 ODF1 PCSK7 CACNA1I MYH6 CNGA3 ARID2 KCNIP2 HSPD1 MTM1 PTEN PKD1L2 SMOC1 THRA TRIM54 FAM13A TNR ZNF784 UNC13A SLC10A6 VARS2 GEMIN4 CNTNAP3 TMEM94 SESN2 NAT2 RBP3 UGT1A4 ERCC8 OR2V1 RNF31 MC4R NPAP1 TRIM24 COL7A1 SLC8A3 TAF8 ICAM1 GPC3 MACROH2A2 FRMD7 FLG POLK DNAH11 PRR19 CA6 ACTR1B BRD1 STAG3 CACNA2D2 ASPHD1 NEB FRMPD1 ZFHX4 DCAF12L2 TTLL10 CARMIL2 EPOR NPEPL1 ISX PKN1 WDSUB1 FUCA1 DAGLA GPR50 PDIK1L DAPK1 FLT4 LNX1 MAP3K20 SLC10A3 GLYR1 CORO2B ARHGAP33 ANKRD30B CWC22 IGDCC4 PLEKHG4 DNAH6 PAX4 SNTG1 C10orf71 NYAP2 TNS2 JPH4 RAD51C DDR1 POLRMT ADAMTS16 DNAH17 AFG3L2 FAM131B EVPLL NR5A2 LY6H TOPORS KIF1A UMODL1 PTGS2 OR9G4 MAPDA TBC1D9 CNIH3 OR7C2 QTMAN PDE1C EYS OR2G6 OR10H2 ITGA10 LRCH4 KLK11 DYNC2H1 BPIFB3 HECW1 PCDHB13 MGAM MAGEB16 KCNH2 LRRC7 EPPK1 SLC43A1 RECQL4 EVPL TMEM132C OR4C46 RPS6KA2 CAMTA2 SETBP1 MRM3 TMC6 GOLGA3 SLC6A20 EXOC1 TRIM26 CCDC150 LAMA1 HOXD11 NSD3 AHNAK2 ZC3H7B ZNF518B KRTAP10-1 NCKAP1L TRIM10 OR10G7 TRIT1 TRRAP GRAP CFAP74 SERPINA11 FOXA2 OR4D9 DHTKD1 MS4A14 NSUN3 CEACAM7 BICC1 FAM171A1 WDR20 C21orf58 PEX1 EFEMP2 TOX2 APPL1 MANBA DNAH14 MYH8 MRGPRX1 PENK OXR1 RUVBL2 BLTP1 KIRREL3 TMEM14B HCN1 NSD2 PAPOLB PALS1 SLC4A11 TMIGD2 NLRP2 PARP9 RANBP2 CRTC2 TRPC4 COL23A1 CHRDL1 RB1 ADAMTS6 HIP1 PEBP4 SND1 PRSS16 RBM19 RCN3 SACK1H PCDHA2 GSTA3 AXL PTPDC1 SCLY TTF2 ZNF415 SLC16A7 TIAM1 CASD1 PKNOX1 DENND4C MIB1 PCSK2 RGS9 CUZD1 SZT2 OR13C3 KRT16 OR1Q1 GPS1 CCNB3 COL6A6 HSPG2 MBD5 SLC7A1 RIMS1 LNPEP QSER1 PPP6R1 FBN1 TRPS1 PPP1R36 EPHA3 ARID1A GPR55 METAP2 ZFPM2 SLC6A13 CHM ATP13A4 OR4M1 F13B PTCH2 TMEM278 ADAMTS18 FARSB CHRNA10 OR2T1 ENOX1 HS3ST1 CACNG7 ADAM29 IRS4 OR8B12 CD163L1 ZNF691 ZC3H6 SLC2A14 PCSK1N SLFN13 TSPOAP1 MYO16 ZNF320 LRRC4B SAMTOR PABPC4 CDKN2C ASAH2 SLC25A46 ZNF541 TNFRSF1A GPR61 GRIN2B MUC16 HHIPL1 DCAF8 CBLB DMBX1 POLR3A CASKIN1 VENTX SVEP1 CWF19L2 PRSS36 FMNL2 LRRC41 LRRC55 FAM47A OR4C16 PLSCR5 ERN1 KCNB1 CCDC77 ZNF804A DPPA2 SLC19A1 PIGQ PSG11 HEPACAM2 PRRT4 OR52B2 OR4S1 MMP16 OR5M10 DNAJB4 RGPD8 KRTAP10-4 ANTKMT GM2A HRH1 IL23R VPS50 CALB2 H2BC14 MKNK2 SLC34A1 SCN11A P2RY8 ORC2 GALNT17 PREPL TRPA1 TBXT BMAL2 PUM2 LEP ZNF570 B4GALT4 LUC7L2 CATSPER4 CDON ZNF85 ULK4 PHOX2B ABCC10 ARC SYTL2 NELL1 OR2G2 SLC4A1 ZNF514 COMMD10 ZNF99 LHCGR GRM8 CITED2 CDCP2 IL17RC SVIL VWC2 MYOF ZSCAN18 HROB IER5L TRPM2 COL4A1 DOCK10 FN3K CYP4F11 KYNU NAA25 SRGAP3 TENM1 PDZRN3 TOGARAM2 SYPL1 ELAVL2 KIAA0319 MRPL51 SLC4A2 FAT3 SPAG5 CBY2 EIF3B LRRK1 KCNV1 APBA3 PTGDR ATP13A3 EMX2 TFAP2D SLC29A4 PLEKHH3 COL28A1 PSRC1 MYO3B PRR30 OR13C8 ATP1A3 HDAC5 SETX ASCL2 PRRC2A LPP PDZD7 MMP20 MTMR12 HIPK3 CLVS1 VPS13B RNF175 LPAR4 MAGEB6 FN1 ANKFN1 SLC8A1 UFD1 HPSE FAM135B KBTBD2 ADAM21 HMCN1 ATG4B ANO5 AADACL2 PIP4K2B ADGB MCMBP TM6SF2 CUL7 TMEM91 C4orf50 CERKL INSYN2B PLCH2 NAB2 KIF19 WNT7B FBN3 HCRTR1 MFRP OR6C4 CENPC SENP7 MAML1 STRA6 TMCO1 HOXB5 COL8A2 PTCD3 FRAS1 CDKL2 CFAP65 LRP1 KCNT2 C14orf39 RESF1 IRF2 PHOSPHO1 NAMPT KREMEN1 SLC30A10 CFAP47 KALRN ASTN1 CHST6 ZNF526 CCDC186 NOL11 CCDC14 ZNF416 ANKRD45 EDEM1 DNAH5 PLEKHG3 PRG3 AQR ARHGAP44 PJVK OR1J1 ZNF627 GRM6 SDHA PTPRR GBX1 CDH10 CNTNAP2 FFAR3 DVL1 FZR1 VWA2 DPPA5 ADAMTS3 DESI2 TET3 ATP8B1 PPFIA2 CPED1 LRTM3 ZNF684 PARP14 MICAL3 MIB2 PLCL1 OR5AK2 LRRC4C DEFB129 SEMA6B R3HDM2 IL12B NPDC1 AP1AR MED12L DSG2 HACE1 POR OR2W1 KAZN TSHZ2 TMEM168 WWC1 NLRP14 CHRNA5 ANKRD55 PRDM1 DBX2 CACNG3 WDR17 MBD2 RAI2 PITPNM3 CYP2J2 SYNE1 PLCXD2 TMEM132B ANAPC7 RP1 MED13L SOCS5 FBN2 MAGEC2 SEMA5A DTX3 CACNA1E NOX4 CDHR1 BTNL2 OR6Q1 FAAH RPS28 CARD11 WWC2 KLHL14 PTGES2 CR1 SERPINB2 SHANK3 CWH43 ZNF700 WDR49 MS4A15 GTF2IRD1 BANP NUAK1 TSNAX CHD2 HOXB4 AKR7A3 PPT1 CLIP1 ITGAL SH3BP2 CEACAM5 HMGCLL1 DTX1 OR10A5 PTPN21 SAMD9 SLC44A2 MASP1 SH2D7 PNLIPRP1 CYP3A7 RRP1B CLDN10 POU6F2 MOSPD1 GTF2H1 RASL10A KIF4A PCIF1 CHN1 MEGF8 FOXRED2 LRP2 OR8J1 ALK CARD8 SFMBT1 MMP26 ZFP1 DENND3 NCKAP5L AGBL2 RAP2B KDM1B ZBTB21 VWA5B1 GOLGA1 FBXL7 SHPRH NLRC5 SYT6 CCDC22 NALCN TG PROX1 OR10Q1 TRNT1 SLC7A13 SLIT3 PXDN ZIC1 HS3ST3A1 MRO CLVS2 USP29 DPP3 POLR2A QRFPR OR2AK2 CSMD3 NAGA ITGB3 OR7G2 DSCAM ITPR1 OR4Q3 EXOC2 EFR3A CNOT6 CMC4 SYNPO2 PCDH8 ADGRL3 RARS1 PELO GBP2 DAXX SMC6 KLF10 CACNG4 TPTE ADAMTS20 IL1RAPL2 ID1 ARAP2 DDX39B ARHGAP6 CD86 CNTNAP4 IPO4 TRIP12 OR3A3 NLRP13 SMCHD1 SLAMF6 SSTR2 CTNND2 PXDNL DDX60 GPR176 PON3 TLN1 CLPX ATP10A SLC39A4 MROH2A ZNF536 NKX2-1 MICAL2 MCOLN2 CLTCL1 CFAP251 C18orf63 CLEC16A OR4N4 HNRNPM ZFP14 RIMS2 SACS NHSL3 BOD1L1 PRMT9 TP53 TIPARP ANKRD50 PIH1D1 RCL1 MOSPD2
Column: 12967_2024_4968_MOESM2_ESM.xlsx-Table_S5_Neoantigens-Gene_Name

Genes (68): COL9A2 STK40 PPIE EDN2 LSM10 SCMH1 EPHA10 GRIK3 SNIP1 MRPS15 RIMS3 POU3F1 MAP7D1 AKIRIN1 MYCBP NT5C1A ZC3H12A SMAP2 INPP5B MACF1 RLF HPCAL4 RHBDL2 CITED4 DNALI1 CDCA8 RRAGC CTPS1 RSPO1 MFSD2A UTP11 TMCO2 PABPC4 CAP1 EXO5 TRIT1 MEAF6 CSF3R ZFP69B GUCA2B THRAP3 KCNQ4 PPT1 MYCL EVA1B BMP8B GUCA2A FHL3 NFYC YRDC GNL2 OSCP1 GJA9 ZFP69 OXCT2 NDUFS5 MANEAL SLFNL1 ZNF684 MNMIP1 ZMPSTE24 HIVEP3 HEYL BMP8A C1orf122 MTF1 SF3A3 AIRIM
Column: 12967_2024_4968_MOESM2_ESM.xlsx-Table_S8_Significant_cytobands-Unnamed_1

Genes (35): KRT33B KRTAP9-1 KRT34 KRTAP1-3 KRTAP9-9 KRTAP1-5 KRTAP4-4 KRTAP2-1 KRTAP2-2 KRTAP3-1 KRTAP9-2 KRTAP4-6 KRTAP9-4 KRTAP4-2 KRT38 KRTAP1-1 KRT37 KRTAP17-1 KRTAP9-3 KRTAP3-2 KRTAP4-3 KRTAP2-4 KRTAP4-8 KRTAP9-8 KRTAP4-11 KRT33A KRTAP4-12 KRTAP4-5 KRT31 KRTAP3-3 KRTAP4-1 KRTAP4-7 KRTAP16-1 KRTAP4-9 KRT40
Column: 12967_2024_4968_MOESM2_ESM.xlsx-Table_S8_Significant_cytobands-Unnamed_2

Genes (11): CD177 PSG11 PSG6 PSG1 PSG4 PSG3 PSG5 PSG8 PSG2 PSG9 PSG7
Column: 12967_2024_4968_MOESM2_ESM.xlsx-Table_S8_Significant_cytobands-Unnamed_5

Genes (4): SPATA31A7 SPATA31A3 SPATA31A5 ZNF658
Column: 12967_2024_4968_MOESM2_ESM.xlsx-Table_S8_Significant_cytobands-Unnamed_6

Genes (36): EPHA10 UTP11 NT5C1A GJA9 PPT1 TMCO2 HEYL MYCL NDUFS5 RHBDL2 PABPC4 BMP8B C1orf122 MACF1 CAP1 ZMPSTE24 MFSD2A PPIE MYCBP OXCT2 FHL3 RSPO1 YRDC MANEAL HPCAL4 RRAGC BMP8A AKIRIN1 MTF1 SF3A3 INPP5B AIRIM CDCA8 TRIT1 POU3F1 RLF
Column: 12967_2024_4968_MOESM2_ESM.xlsx-Table_S8_Significant_cytobands-Unnamed_9

Genes (28): H4C2 RIPOR2 SLC17A4 SLC17A3 C6orf62 H3C3 H1-1 H4C1 H2AC6 H4C3 H1-4 GMNN H2BC5 H3C2 H2AC1 HFE CARMIL1 H2BC1 H2AC4 H1-2 H3C1 H2BC3 SCGN TRIM38 SLC17A2 H1-6 SLC17A1 ACOT13
Column: 12967_2024_4968_MOESM2_ESM.xlsx-Table_S8_Significant_cytobands-Unnamed_10

Genes (15): KCTD2 SLC16A5 NT5C JPT1 TMEM94 ATP5PD NUP85 SUMO2 ARMC7 GGA3 MIF4GD SLC25A19 MRPS7 MRPL58 GRB2
Column: 12967_2024_4968_MOESM2_ESM.xlsx-Table_S8_Significant_cytobands-Unnamed_11

Genes (139): LRP8 DOCK7 TACSTD2 RAB3B MROH7 GNG12 RABGGTB TCEANC2 ZYG11B FUBP1 CPT2 ROR1 FAM151A SLC35D1 DIO1 USP24 L1TD1 ORC1 DNAI4 ATG4C IL23R BSND PLPP3 LEPROT CYP2J2 ZRANB2 IFT25 SSBP3 ACOT11 RAVER2 MYSM1 FPGT DYNLT5 LEPR IL12RB2 NRDC SLC1A7 SGIP1 TYW3 KTI12 ANKRD13C TMEM59 PGM1 LRRC40 TM2D1 CRYZ USP1 PRPF38A ADGRL4 WLS USP33 FPGT-TNNI3K C1orf87 TTC4 NEGR1 AK4 AK5 PRKAA2 GADD45A SCP2 FGGY MIER1 GLIS1 C1orf141 C8B EFCAB7 PIGK UBE2U ECHDC2 ZYG11A ST6GALNAC5 SERBP1 DEPDC1 TTC22 ANGPTL3 CIMAP2 DHCR24 PTGER3 HOOK1 LDLRAD1 DIRAS3 ITGB3BP MRPL37 COA7 PODN C8A SLC44A5 LRRIQ3 PDE4B GIPC2 JUN FOXD3 SHISAL2A TMEM61 TUT4 CYB5R5 SRSF11 DNAJC6 ASB17 FYB2 DMRTB1 BTF3L4 MAGOH PCSK9 INSL5 CACHD1 IFI44 ZZZ3 ERICH3 KANK4 PATJ DAB1 JAK1 NEXN ALG6 IFI44L MSH4 CZIB YIPF1 MIGA1 GPX7 LRRC7 PTGFR TXNDC12 NDC1 NFIA ZFYVE9 CC2D1B PARS2 CDCP2 LHX8 LRRC42 DNAJB4 RPE65 TNNI3K OMA1 ACADM ST6GALNAC3 CTH
Column: 12967_2024_4968_MOESM2_ESM.xlsx-Table_S8_Significant_cytobands-Unnamed_12

Genes (13): PRB1 TAS2R20 TAS2R42 ETV6 TAS2R50 TAS2R43 PRB2 TAS2R31 TAS2R19 PRB4 TAS2R46 TAS2R30 PRB3
Column: 12967_2024_4968_MOESM2_ESM.xlsx-Table_S8_Significant_cytobands-Unnamed_13

Genes (218): PLD3 WTIP RPS16 PAF1 ZNF382 GGN AXL NFKBIB CCNP FFAR3 ACP7 EID2 FBXO27 RYR1 HIPK4 LTBP4 AKT2 CHST8 ZNF829 FFAR1 RGS9BP FAM187B IFNL2 HAMP SAMD4B CLC SPRED3 PLEKHG2 TDRD12 MAG MRPS12 ZFP14 GARRE1 USF2 GPI SYCN ZNF420 C19orf47 ARHGAP33 CCNE1 ZNF793 PRODH2 ZNF567 CEBPG ZFP82 GRAMD1A WDR87 ZNF570 ACTMAP PSMD8 FFAR2 ZNF780A GAPDHS HAUS5 MAP4K1 SNRPA IGFLR1 ITPKC ZNF260 ZNF585B SELENOV KCNK6 GMFG RAB4B LGALS13 LRP3 KCTD15 RINL HCST COQ8B MED29 LRFN1 ZNF146 ZNF585A LEUTX NPHS1 ACTN4 ATP4A ZNF507 ZNF792 ZNF302 PLEKHF1 PSMC4 THAP8 C19orf12 RBM42 ZNF536 ZFP30 DPF1 FAAP24 ZNF383 PDCD5 NFKBID NUMBL BLVRB TMEM147 TTC9B MAP3K10 HSPB6 LGI4 CYP2A13 ECH1 ZNF599 SPTBN4 ZNF568 LGALS16 APLP1 CYP2B6 SARS2 FBL LGALS4 ZNF571 ZNF790 PEPD KIRREL2 LSR C19orf33 EGLN2 UQCRFS1 ZNF569 EIF3K TBCB PROSER3 FXYD3 ZNF181 CLIP3 SIRT2 CYP2A6 SERTAD1 SCN1B ZNF345 ZBTB32 RHPN2 VSTM2B DLL3 HPN LRFN3 U2AF1L4 LSM14A NUDT19 WDR88 ALKBH6 ZNF573 FCGBP ETV2 SIPA1L3 POP4 ANKRD27 PPP1R14A SLC7A10 KRTDAP DPY19L3 FXYD1 COX7A1 GPATCH1 LGALS14 ZNF607 CYP2F1 TSHZ3 IFNL3 MIA TSLIG3C PDCD2L ZNF461 ZNF30 TIMM50 EID2B PAK4 PRX IFNL1 UPK1A FBXO17 SLC7A9 DYRK1B POLR2I UBA2 SUPT5H NCCRP1 FXYD5 ZNF529 SCGB2B2 CAPNS1 ZNF540 LGALS7B SERTAD3 LGALS7 HNRNPL ZNF850 CEBPA SPINT2 CATSPERG SDHAF1 FXYD7 CD22 ZNF566 HNRNPUL1 ZNF565 CYP2A7 CYP2S1 SBSN DMKN ZFP36 WDR62 LIN37 ZNF527 COX6B1 ZNF780B TYROBP URI1 PSENEN SHKBP1 RASGRP4 ZNF875 SYNE4 CEP89 YIF1B ZNF546 CAPN12
Column: 12967_2024_4968_MOESM2_ESM.xlsx-Table_S8_Significant_cytobands-Unnamed_14

Genes (11): PSG3 PSG8 PSG6 CEACAM8 PSG7 PSG1 PSG9 PSG5 PSG11 PSG2 PSG4
Column: 12967_2024_4968_MOESM2_ESM.xlsx-Table_S8_Significant_cytobands-Unnamed_17

Genes (23): IFNA16 IFNA6 IFNA2 IFNA13 IFNA4 KLHL9 IFNA1 IFNA7 IFNA14 MTAP ELAVL2 IFNB1 IFNW1 CDKN2A CDKN2B TUSC1 IFNE IFNA21 IFNA8 DMRTA1 IFNA5 IFNA10 IFNA17
Column: 12967_2024_4968_MOESM2_ESM.xlsx-Table_S8_Significant_cytobands-Unnamed_23

Genes (77): TMEM80 MOB2 PNPLA2 CIMAP1A B4GALNT4 TNNT3 KRTAP5-4 IFITM2 BET1L NLRP6 DEAF1 SIGIRR AP2A2 RIC8A SLC25A22 DUSP8 SCGB1C1 RASSF7 KRTAP5-1 ANO9 MUC5B TNNI2 IFITM1 PTDSS2 SCT KRTAP5-6 SYT8 RNH1 CEND1 CD151 IFITM10 TRPM5 C11orf21 TSPAN32 PGGHG DRD4 CTSD LRRC56 TOLLIP CD81 CHID1 CDHR5 PHRF1 CDKN1C PSMD13 MUC2 KRTAP5-5 TALDO1 LSP1 MRPL23 IGF2 CRACR2B IFITM5 POLR2L LMNTD2 INS KRTAP5-3 PHLDA2 RPLP2 TSPAN4 TSSC4 ASCL2 PKP3 EPS8L2 BRSK2 SLC67A1 KCNQ1 PIDD1 GATD1 IFITM3 TH INS-IGF2 KRTAP5-2 SIRT3 HRAS MUC6 IRF7
Column: 12967_2024_4968_MOESM2_ESM.xlsx-Table_S8_Significant_cytobands-Unnamed_25

Genes (10): PSG3 PSG8 PSG5 PSG7 PSG9 PSG1 PSG11 PSG2 PSG4 PSG6
Column: 12967_2024_4968_MOESM2_ESM.xlsx-Table_S8_Significant_cytobands-Unnamed_26

Genes (180): USP53 RAPGEF2 SEC24D NPY5R CTSO NOAZFP CBR4 CCNA2 ETFDH FGF2 PCDH10 IL2 IL21 CLCN3 SMAD1 EDNRA INTU MGST2 TMA16 FGB C4orf33 RNF175 INPP4B BLTP1 TIGD4 ANAPC10 METTL14 FREM3 TMEM192 FABP2 ASB5 SYNPO2 PPID FAT4 AGA SLC25A31 TRPC3 NDNF GPM6A ABCE1 FBXO8 FGA FNIP2 FHDC1 ANXA5 MFSD8 PRSS48 MND1 JADE1 TKTL2 SLC10A7 NAA15 SPOCK3 TMEM144 LRAT GATB GYPA SPCS3 TLL1 HHIP HPF1 NAF1 TMEM154 SPMIP2 QRFPR AADAT TBC1D9 TDO2 TMEM131L ANKRD50 TRIM2 SMIM43 DDX60L MAP9 PRSS12 SH3RF1 SLC7A11 LRBA POU4F2 KLHL2 GASK1B TRIM61 ASIC5 MAML3 SMARCA5 NPY1R HAND2 ANXA10 AFG2A NOCT NEIL3 SCOC SH3D19 GAB1 MYOZ2 PRDM5 PABPC4L CLGN ADAM29 C4orf51 IL15 HPGD MAD2L1 NDUFC1 BBS7 NUDT6 SCRG1 PGRMC2 RAB33B TNIP3 WDR17 TLR2 ELF2 SETD7 DCLK2 MGARP PLK4 FBXW7 ARFIP1 MSMO1 ARLN GYPE GALNTL6 C4orf46 TTC29 MFAP3L LARP1B RPS3A SCLT1 RBM46 GLRA3 NPY2R OTUD4 FGG MAB21L2 SPRY1 SFRP2 ARHGAP10 MMAA CPE VEGFC TMEM184C PRMT9 EXOSC9 NDST3 USP38 DDX60 NEK1 GUCY1B1 SPATA4 BBS12 UCP1 CEP44 TRIM60 HSPA4L LSM6 ADAD1 GRIA2 FSTL5 GLRB PALLD PDE5A TRAM1L1 FHIP1A HMGB2 ABHD18 RXFP1 GALNT7 GUCY1A1 ELMOD2 PLRG1 SAP30 ZNF827 NR3C2 DCHS2 PCDH18 GYPB PDGFC GK3 RNF150
Column: 12967_2024_4968_MOESM2_ESM.xlsx-Table_S8_Significant_cytobands-Unnamed_27

Genes (25): ANTXRL WASHC2C FAM25C AGAP4 ZNF22 TMEM72 RASSF4 RBP3 PTPN20 GDF10 ZFAND4 AGAP9 GDF2 ANXA8 DEPP1 FRMPD2 FAM25G ZNF488 OR13A1 CXCL12 SYT15 GPRIN2 WASHC2A ANXA8L1 ALOX5
Column: 12967_2024_4968_MOESM2_ESM.xlsx-Table_S8_Significant_cytobands-Unnamed_33

Genes (20): PRAMEF1 PRAMEF20 PRAMEF5 PRAMEF8 PRAMEF22 LRRC38 PRAMEF17 PRAMEF14 PRAMEF19 PRAMEF10 PRAMEF18 PRAMEF6 PRAMEF2 PRAMEF9 PRAMEF13 PRAMEF15 PRAMEF7 PRAMEF4 PRAMEF11 HNRNPCL1
Column: 12967_2024_4968_MOESM2_ESM.xlsx-Table_S8_Significant_cytobands-Unnamed_34

Genes (165): KPNA3 PAN3 ESD B3GLCT RNF17 SHISA2 TNFRSF19 MLNR AMER2 FNDC3A HTR2A NUP58 SGCG CYSLTR2 NUFIP1 TPTE2 LCP1 ELF1 KBTBD6 CBY2 ATP12A NUDT15 GJB2 MRPL57 SPART TEX26 LHFPL6 PARP4 GJB6 CSNK1A1L TUBA3C RASL11A LACC1 MIPEP RPL21 GTF2F2 GPR12 CDADC1 GJA3 XPO4 IL17D CCDC169-SOHLH2 WASF3 ALG5 NBEA ATP8A2 KL PROSER1 VWA8 URAD FRY POSTN SUPT20H EPSTI1 KCTD4 CCDC122 CCNA1 MICU2 FAM216B BRCA2 POMP MEDAG DLEU7 MRPS31 SPATA13 SACS MTRF1 HMGB1 ZDHHC20 C1QTNF9B TSC22D1 MTMR6 N4BP2L2 STARD13 LATS2 TRPC4 GPALPP1 CRYL1 DNAJC15 SETDB2 RFXAP USP12 ZC3H13 LPAR6 HSPH1 SERTM1 MED4 EEF1AKMT1 TNFSF11 LRCH1 IFT88 CAB39L SKA3 ERICH6B SLC25A15 ITM2B SIAH3 PDS5B DCLK1 GTF3A KATNAL1 RFC3 SLC46A3 N4BP2L1 RGCC TRIM13 SLC25A30 ZMYM5 DGKH MPHOSPH8 UFM1 CDX2 TPT1 GSX1 CDK8 RCBTB2 COG6 MAB21L1 CPB2 WBP4 UBL3 RCBTB1 LNX2 SUCLA2 SOHLH2 MTIF3 C1QTNF9 KBTBD7 EXOSC8 AKAP11 SERP2 CCDC169 SMAD9 SLC7A1 RB1 RUBCNL PABPC3 TTL FLT3 RXFP2 SPRYD7 FLT1 PHF11 ZAR1L ZMYM2 NAA16 FOXO1 PSPC1 RNF6 CPAP NHLRC3 FREM2 KCNRG POLR1D PDX1 COG3 ALOX5AP EBPL ENOX1 USPL1 MTUS2 STOML3 ARL11 FGF9 SAP18
Column: 12967_2024_4968_MOESM2_ESM.xlsx-Table_S8_Significant_cytobands-Unnamed_35

Genes (126): ARMC3 PRKCQ KIAA1217 WDR37 FAM107B ATP5F1C LARP4B SFMBT2 SUV39H2 DHTKD1 ABI1 RSU1 EBLN1 CALML3 IL2RA TMEM236 DNAJC1 IDI1 IDI2 GATA3 CELF2 OLAH BMI1 TUBB8 RAB18 APBB1IP C1QL3 MASTL GTPBP4 CDC123 WAC SPAG6 FBH1 DCLRE1C CDNF CCDC3 FRMD4A USP6NL HSPA14 LYZL1 MEIG1 ANKRD26 ST8SIA6 AKR1C2 HACD1 C10orf67 STAM SLC39A12 NEBL ACBD7 PDSS1 GPR158 PTER UPF2 MCM10 NSUN6 RBM17 DIP2C MKX PFKP ITIH2 PLXDC2 MYO3A ODAD2 PIP4K2A NUDT5 FAM171A1 YME1L1 TASOR2 CAMK1D AKR1C4 COMMD3 ITIH5 KLF6 KIN MPP7 NET1 ARHGAP21 OTUD1 MINDY3 GDI2 OPTN MLLT10 ECHDC3 NMT2 THNSL1 MRC1 AKR1C1 ASB13 ENKUR BAMBI PHYH CUBN TUBAL3 TAF3 BEND7 GAD2 IL15RA MSRB2 AKR1E2 PRPF18 TRDMT1 UCN3 COMMD3-BMI1 PFKFB3 ADARB2 ACBD5 AKR1C8 SEPHS1 AKR1C3 VIM RPP38 PROSER2 SEC61A2 ARL5B UCMA SKIDA1 PRTFDC1 ZMYND11 ITGA8 CALML5 PITRM1 PTF1A ANKRD16 CACNB2 PTCHD3
Column: 12967_2024_4968_MOESM2_ESM.xlsx-Table_S8_Significant_cytobands-Unnamed_37

Genes (101): SHCBP1 MT1G RSPRY1 CFAP20 ARL2BP NLRC5 CES1 PHKB IRX6 ADGRG1 MT1F RPGRIP1L CCL22 RBL2 SALL1 IRX3 HERPUD1 BBS2 TOX3 CYLD CIAPIN1 MT1H FTO C16orf78 POLR2C CDH5 BRD7 ABCC12 CNGB1 OGFOD1 SIAH1 ORC6 MT2A KIFC3 CPNE2 CX3CL1 ADGRG3 MMP2 SETD6 DRC7 SLC38A7 NOD2 CNEP1R1 TENT4B ADGRG5 ZNF423 HEATR3 PSME3IP1 GINS3 USB1 LPCAT2 MYLK3 HDIP1 CDH8 LONP2 MT1X VPS35 PLLP ZNF319 ITFG1 MT1B MT1A CCDC102A CAPNS2 N4BP1 KATNB1 CBLN1 ADCY7 MMP15 CETP CFAP263 NKD1 GOT2 CSNK2A2 COQ9 SNX20 SLC12A3 NUDT21 PRSS54 AKTIP SPMIP8 MT1M MT1E NETO2 CES5A CHD9 MT3 NUP93 SLC6A2 MT4 AMFR ABCC11 GNAO1 CNOT1 CCL17 IRX5 DOK4 GPT2 DNAJA2 CDH11 NDRG4
Column: 12967_2024_4968_MOESM2_ESM.xlsx-Table_S8_Significant_cytobands-Unnamed_38

Genes (270): POLR2A C17orf107 NXN PFAS KDM6B KCNAB3 TIMM22 SLC16A11 ZNF18 TRIM16 ZZEF1 CAMTA2 KIAA0753 GPS2 OR3A2 SOX15 ADPRM RCVRN MRM3 HES7 ZSWIM7 RNF222 EIF5A PMP22 TRARG1 ZNF286A KCTD11 RNF167 FXR2 CLEC10A SLC13A5 TMEM95 ELP5 TTC19 CXCL16 GLTPD2 GP1BA OR1D4 TAX1BP3 NLGN2 C17orf100 RANGRF MINK1 INPP5K DHRS7C PITPNM3 GLP2R CHRNE SPAG7 TEKT1 EMC6 TNK1 ATP2A3 SLC43A2 SERPINF1 OR1E2 PLSCR3 SPNS2 ZNF232 P2RX5 OR3A1 OR3A3 TMEM102 ASPA INCA1 BHLHA9 FBXO39 MYBBP1A ARHGEF15 SHBG LOC728392 CYB5D1 SPEM2 PELP1 TLCD2 VPS53 GEMIN4 ITGAE HASPIN AURKB PRPF8 ZMYND15 ODF4 HIC1 MYH1 METTL16 CNTROB MED11 UBE2G1 WDR81 DNAH9 MYH3 C1QBP SCARF1 RPA1 RASD1 MED31 TNFSF12 PER1 GUCY2D SPATA22 SGSM2 DPH1 DLG4 OR1D5 ALOX15 RAP1GAP2 ALOX12 HS3ST3A1 TRPV1 PLD2 COPS3 SLC25A11 PSMB6 MYH13 MAP2K4 TNFSF13 TMEM256 SERPINF2 OR1A1 UBB DNAH2 ZNF624 CENPV P2RX1 ASGR2 OR1D2 MYH2 ZBTB4 KRABD2 OR1G1 MYOCD MFSD6L SHISA6 ELAC2 LRRC75A MYH4 NAA38 SRR YWHAE CCDC42 CFAP52 RPAIN CTDNEP1 ARRB2 TM4SF5 WSCD1 SLC35G6 TNFSF12-TNFSF13 EFNB3 VAMP2 SMTNL2 NLRP1 TLCD3A NCBP3 WRAP53 MYH10 STX8 ASGR1 MPDU1 RPH3AL RPL26 GABARAP COX10 MED9 OR1E1 USP43 HS3ST3B1 RTN4RL1 USP6 TNFRSF13B TRAPPC1 YBX2 PIMREG CTNS TBC1D26 FLCN CHD3 DVL2 MNT RNASEK GGT6 ZNF287 CAMKK1 TSR1 FBXW10B RABEP1 SMG6 NCOR1 CYB5D2 NTN1 NT5M MYO1C ATP1B2 SPNS3 BORCS6 TMEM88 ARHGAP44 MPRIP GAS7 TP53 EIF4A1 ZNF594 SLC2A4 PITPNA SPDYE4 KIF1C VMO1 TXNDC17 ENO3 BCL6B CHRNB1 SLC25A35 CRK TRPV2 PAFAH1B1 SMYD4 PIGL SCIMP PFN1 RILP PIK3R6 SLC52A1 SAT2 TVP23C-CDRT4 TEKT3 PHF23 FGF11 CTC1 ADORA2B BACC1 MYH8 SCO1 ZFP3 NUP88 CD68 RFLNB DOC2B ALOX12B SHPK AIPL1 CDRT15 XAF1 TRPV3 ALOXE3 PIK3R5 CLDN7 PIRT ACAP1 MIS12 SENP3 ABR NEURL4 ALOX15B PLD6 CCDC144A TMEM220 GLOD4 NDEL1 CDRT4 SPEM1 LIAT1 OVCA2 ANKFY1 DERL2 OR1A2 SLC16A13 TMEM107 ACADVL DHX33
Column: 12967_2024_4968_MOESM2_ESM.xlsx-Table_S8_Significant_cytobands-Unnamed_39

Paper: PMC10880258 (part 1 of 2)
